Paper: PMC7863419
Gene lists read by software from the paper's tables and supplementary files (Rummagene). Names were converted to human gene symbols, whatever the organism studied; row order is not kept.

Column: 12920_2020_Article_868.nxml--Gene_symbol
Caption: A total of 3**1**  Univariate Cox regression analysis and multivariate COX regression analysis results of 8 immune genesHRITGA7COL7A1SP1NCBP2RBM14DENND4BLQK1ZNF709
Genes (8): SP1 HR COL7A1 RBM14 ITGA7 DENND4B NCBP2 ZNF709
